Paper: PMC10109535
Source: Rummagene, which extracts columns of genes from supplementary tables. Genes are given as human symbols even where the study used another organism, and not in the table's order.

Column: kfad012_supplementary_data.docx-13-Biomarker_3
Caption: each decision point is provided in the text of the article and in the **Supplementary Table S-1**  Click here for additional data file
Genes (5): ATF4, DDIT3, EIF2AK3, MTF1, XBP1
